Source: Rummagene, which extracts columns of genes from supplementary tables. Genes are given as human symbols even where the study used another organism, and not in the table's order.

Genes (15): AREG, BTC, DUSP4, EGF, EGFR, EPGN, ERBB2, ERBB3, ERBB4, EREG, HBEGF, MID1, NT5E, PHLDA1, TGFA
Column: v1.xml-Table_2-Unnamed_0

Paper: PMC4772749
